Gene lists read by software from the paper's tables and supplementary files (Rummagene). Names were converted to human gene symbols, whatever the organism studied; row order is not kept.

Genes (8): AURKB, CDT1, CLCA4, COL4A5, GINS2, HES6, PAQR4, UHRF1
Column: 12672_2024_Article_1548.nxml-Table_1-Gene

Paper: PMC11557814
